Source: Rummagene, which extracts columns of genes from supplementary tables. Genes are given as human symbols even where the study used another organism, and not in the table's order.

Genes (22): FOXK1 FOXG1 FOXC2 FOXP3 FOXI1 FOXE1 FOXK2 FOXD2 FOXB1 FOXO4 E2F1 FOXA1 FOXR2 FOXH1 FOXA2 E2F6 FOXP2 FOXC1 FOXL1 FOXP1 E2F4 FOXO3
Column: Table_3.XLSX-JASPAR_-Analysis_results_1-Name
Caption: which was negatively correlated with MIR497HG expression (Figure 6A) and had relatively high scores (**Supplementary Table 3**)  The binding of transcription factor and promoter of MIR497HG was predicted by JASPAR database  Click here for additional data file

Paper: PMC7755977
